Gene lists read by software from the paper's tables and supplementary files (Rummagene). Names were converted to human gene symbols, whatever the organism studied; row order is not kept.

Genes (124): NRROS, TP63, TPRG1, LPP, LIPH, TTC14, MAP3K13, OSTN, RPL35A, B3GNT5, CHRD, PARL, CPN2, MB21D2, ST6GAL1, PAK2, DGKG, ETV5, SENP2, AHSG, CCDC39, TRA2B, MELTF, BCL6, PSMD2, RFC4, KLHL6, C3orf70, YEATS2, RTP4, MUC20, MCF2L2, MAP6D1, RNF168, TFRC, RTP1, RTP2, SENP5, HTR3C, TMEM41A, RPL39L, FETUB, TNK2, OPA1, MASP1, LSG1, FYTTD1, SMCO1, BDH1, TBCCD1, THPO, EHHADH, PPP1R2, SST, PIGZ, LAMP3, RUBCN, FAM131A, ECE2, ZDHHC19, DNAJB11, HRG, TMEM207, PLAAT1, MCCC1, NCBP2, AP2M1, ACAP2, LRCH3, EIF2B5, GP5, XXYLT1, CLDN1, ALG3, DVL3, VPS8, EIF4A2, EIF4G1, ATP13A4, HTR3D, ATP11B, UTS2B, CAMK2N2, CCDC50, ATP13A3, TMEM44, CRYGS, HES1, EPHB3, VWA5B2, DLG1, MUC4, ABCF3, PYDC2, UBXN7, CLCN2, KLHL24, IGF2BP2, FAM43A, GMNC, LRRC15, CLDN16, HTR3E, MAGEF1, SLC51A, TM4SF19, ATP13A5, ABCC5, P3H2, ADIPOQ, POLR2H, DYNLT2B, FBXO45, DNAJC19, WDR53, CEP19, DRC9, IL1RAP, PIGX, KNG1, APOD, FGF12, PCYT1A, LMLN
Column: NIHMS517488-supplement-5.xlsx-del_genes_annotated_LUAD_txt-3q29
Caption: to 95 in endometrial cancer; 42% were amplification peaks and 58% were deletion peaks; **Supplementary Table 3**

Genes (154): DOP1A, COL12A1, AMD1, SESN1, GTF3C6, B3GAT2, SPACA1, PNRC1, RWDD2A, TRAF3IP2, ORC3, SOBP, SRSF12, COX7A2, FILIP1, UBE3D, FBXL4, SLC35A1, OOEP, MMS22L, PNISR, COL19A1, PDSS2, ANKRD6, UBE2J1, SH3BGRL2, OSTM1, MRAP2, GJA10, MTRES1, LMBRD1, DDX43, LAMA4, ASCC3, IMPG1, EPHA7, WASF1, KHDRBS2, FUT9, SDHAF4, SIM1, ELOVL4, MTO1, RIPPLY2, FHL5, KHDC1L, GABRR2, SLC16A10, MDN1, OGFRL1, NDUFAF4, SEC63, METTL24, MAP3K7, FYN, NT5E, LIN28B, PPIL6, CEP57L1, GJB7, COL9A1, FOXO3, TUBE1, FIG4, CGAS, CASP8AP2, FAM135A, USP45, PM20D2, HTR1B, POPDC1, CNR1, SYNCRIP, SNX14, RRAGD, CDC40, NR2E1, GABRR1, SENP6, LCA5, CDK19, AFG1L, CEP162, QRSL1, LGSN, ZNF292, CD109, CFAP206, POU3F2, RPF2, REV3L, SLC60A2, PTP4A1, RARS2, TPBG, CDC50A, COQ3, KLHL32, FAM229B, MANEA, SNX3, SLC17A5, HTR1E, SMAP1, ZBTB24, GPR6, ME1, MICAL1, GPR63, TTK, PGM3, C6orf163, IRAK1BP1, FAXC, KHDC3L, ATG5, BEND3, CD164, CCN6, DPPA5, TENT5A, MCHR2, SNAP91, EEF1A1, LYRM2, RTN4IP1, AKIRIN2, HACE1, SMPD2, RFPL4B, TBX18, POPDC3, GRIK2, KHDC1, ADGRB3, IBTK, BCKDHB, HMGN3, RNGTT, CCNC, DDO, RIMS1, UFL1, ARMC2, CYB5R4, SLC22A16, BACH2, MYO6, SCML4, CGA, PRSS35, PREP, SMIM8, KCNQ5
Column: NIHMS517488-supplement-5.xlsx-del_genes_annotated_LUAD_txt-6q14_1
Caption: to 95 in endometrial cancer; 42% were amplification peaks and 58% were deletion peaks; **Supplementary Table 3**

Genes (69): KRTAP5-6, IFITM2, PSMD13, MRPL23, KRTAP5-2, PTDSS2, MOB2, LSP1, BRSK2, IFITM3, KRTAP5-3, EPS8L2, IFITM5, CTSD, CD151, TALDO1, KRTAP5-1, MUC6, PKP3, CEND1, ANO9, KRTAP5-4, GATD1, TSSC4, TNNI2, LRRC56, INS-IGF2, ASCL2, SYT8, AP2A2, C11orf21, CDHR5, INS, PIDD1, LMNTD2, NLRP6, DUSP8, PNPLA2, RPLP2, MUC2, BET1L, TMEM80, IRF7, DRD4, KRTAP5-5, CRACR2B, TRPM5, POLR2L, TSPAN32, TH, IFITM1, RNH1, SIGIRR, TNNT3, B4GALNT4, DEAF1, CD81, TOLLIP, SLC25A22, SCGB1C1, SCT, CIMAP1A, CHID1, RASSF7, IFITM10, RIC8A, PGGHG, TSPAN4, MUC5B
Column: NIHMS517488-supplement-5.xlsx-del_genes_annotated_LUAD_txt-11p15_5
Caption: to 95 in endometrial cancer; 42% were amplification peaks and 58% were deletion peaks; **Supplementary Table 3**

Genes (72): UGT1A5, SH3BP4, USP40, GAL3ST2, UGT1A7, CAPN10, TWIST2, HJURP, DTYMK, LRRFIP1, DGKD, UGT1A4, UBE2F, UGT1A10, PPP1R7, PRR21, UGT1A3, GPR35, UGT1A8, DRC11, MLPH, KIF1A, THAP4, GBX2, D2HGDH, PRLH, ASB1, ESPNL, UGT1A9, ANKMY1, SPP2, UGT1A6, NEU4, COPS8, ATG4B, AGXT, RBM44, IFT54, AGAP1, PASK, STK25, AQP12B, RAB17, HDLBP, GPC1, DUSP28, HES6, SNED1, FARP2, NDUFA10, OR6B3, UGT1A1, KLHL30, AQP12A, COL6A3, MTERF4, OTOS, COPS9, BOK, PDCD1, SCLY, ILKAP, ACKR3, RAMP1, PER2, ARL4C, MAB21L4, ASB18, RNPEPL1, ANO7, TRPM8, OR6B2
Column: NIHMS517488-supplement-5.xlsx-del_genes_annotated_LUAD_txt-2q37_3
Caption: to 95 in endometrial cancer; 42% were amplification peaks and 58% were deletion peaks; **Supplementary Table 3**

Genes (197): C12orf60, GALNT8, CD4, PIANP, MFAP5, SLC6A12, C12orf57, BORCS5, KCNA1, GPR19, P3H3, TAS2R31, ZNF384, FAM90A1, MGP, MRPL51, SLC6A13, PTMS, APOLD1, PTPRO, TULP3, TAS2R8, VAMP1, CLEC4E, DPPA3, RAD51AP1, KLRB1, CCDC77, NANOG, KLRC1, TAS2R13, NECAP1, CLEC1A, TAS2R20, C3AR1, CRACR2A, KLRD1, PRB2, FOXM1, CLEC9A, PLEKHG6, HEBP1, LMO3, GPRC5D, CLEC12B, USP5, KLRC3, GNB3, A2M, DCP1B, WBP11, B4GALNT3, COPS7A, STYK1, PHB2, NANOGNB, GABARAPL1, CLEC4D, TMEM52B, TAS2R50, TAS2R14, VWF, NOP2, SMCO3, PRB4, ANO2, DYRK4, RIMKLB, FGF6, TNFRSF1A, RAD52, ACRBP, KLRG1, WNT5B, CDCA3, ATN1, ZNF705A, CLEC4C, FAM234B, ITFG2, TIGAR, NINJ2, KLRC4-KLRK1, TAS2R7, IFFO1, RERG, ETV6, CLEC12A, ADIPOR2, GRIN2B, TAS2R10, CD27, AKAP3, ARHGDIB, H4C16, FERRY3, DUSP16, ATF7IP, MGST1, FBXL14, GAPDH, SLC15A5, MANSC1, C1R, PRB3, GSG1, NTF3, CD163L1, BCL2L14, LRP6, KLRF1, GDF3, KCNA5, EMP1, NRIP2, WNK1, CLEC2B, AICDA, MAGOHB, NDUFA9, GPRC5A, KLRK1, CREBL2, CACNA1C, CLEC7A, CLEC2A, SPSB2, TAS2R43, OLR1, PTPN6, KLRC2, PEX5, PDE6H, LAG3, TSPAN9, TAS2R46, RHNO1, DDX47, PLBD1, EMG1, TAS2R19, CLEC6A, MLF2, CLEC1B, KLRF2, ACSM4, YBX3, CLEC2D, CLSTN3, PRH1, CD163, H2AJ, ENO2, APOBEC1, GPR162, FKBP4, LPCAT3, CLEC4A, TPI1, LTBR, KCNA6, PARP11, ART4, CD9, SCNN1A, DERA, PRH2, SLC2A14, PZP, TAS2R42, TAPBPL, EPS8, TAS2R9, KLRC4, NCAPD2, ERC1, PRB1, LRRC23, SLC2A3, ERP27, CACNA2D4, PHC1, LPAR5, IQSEC3, C1S, C1RL, GUCY2C, TAS2R30, RBP5, STRAP, M6PR, PRR4, FGF23, TEAD4, CD69, LRTM2, FOXJ2
Column: NIHMS517488-supplement-5.xlsx-del_genes_annotated_LUAD_txt-12p13_2
Caption: to 95 in endometrial cancer; 42% were amplification peaks and 58% were deletion peaks; **Supplementary Table 3**

Genes (16): FRG2C, CGGBP1, GBE1, C3orf38, CHMP2B, ARL13B, ZNF654, CNTN3, HTR1F, EPHA3, ROBO2, PROS1, STX19, ZNF717, VGLL3, POU1F1
Column: NIHMS517488-supplement-5.xlsx-del_genes_annotated_LUAD_txt-3p11_1
Caption: to 95 in endometrial cancer; 42% were amplification peaks and 58% were deletion peaks; **Supplementary Table 3**

Genes (11): PCMTD1, ALKAL1, RB1CC1, NPBWR1, ATP6V1H, ST18, RGS20, PXDNL, TCEA1, PPDPFL, OPRK1
Column: NIHMS517488-supplement-5.xlsx-del_genes_annotated_LUAD_txt-8q11_23
Caption: to 95 in endometrial cancer; 42% were amplification peaks and 58% were deletion peaks; **Supplementary Table 3**

Genes (44): INPP5A, STK32C, PRAP1, FOXI2, LRRC27, DOCK1, MTG1, CYP2E1, NPS, DHX32, INSYN2A, BCCIP, MGMT, CALY, SPRN, SYCE1, GLRX3, FANK1, UTF1, ADGRA1, FUOM, VENTX, NKX6-2, UROS, PTPRE, TUBGCP2, ADAM12, CFAP46, DUX4, DPYSL4, PAOX, JAKMIP3, CLRN3, FRG2B, ADAM8, EBF3, TCERG1L, BNIP3, KNDC1, PPP2R2D, C10orf90, MKI67, ZNF511, ECHS1
Column: NIHMS517488-supplement-5.xlsx-del_genes_annotated_LUAD_txt-10q26_3
Caption: to 95 in endometrial cancer; 42% were amplification peaks and 58% were deletion peaks; **Supplementary Table 3**

Genes (11): GTPBP4, KLF6, ADARB2, LARP4B, IDI1, IDI2, TUBB8, PITRM1, DIP2C, PFKP, WDR37
Column: NIHMS517488-supplement-5.xlsx-del_genes_annotated_LUAD_txt-10p15_3
Caption: to 95 in endometrial cancer; 42% were amplification peaks and 58% were deletion peaks; **Supplementary Table 3**

Genes (284): LOC728743, ABCB8, ZNF746, EPHB6, RNF133, ZNF862, CREB3L2, RAB19, SPAM1, FAM3C, UBE3C, CYREN, FAM131B, ZYX, OR2A12, ZNF783, RINT1, UBE2H, CEP41, TAS2R38, NUP205, WDR91, RARRES2, ZC3HC1, TCAF1, TAS2R40, IMPDH1, NDUFB2, INSIG1, ATP6V0A4, NCAPG2, TAS2R5, ARHGEF35, RBM28, LAMB4, WEE2, LUC7L2, KLF14, COPG2, REPIN1, CTTNBP2, ARF5, OPN1SW, TMEM229A, MKRN1, CASP2, FASTK, DGKI, CADPS2, MGAM, PRKAR2B, PLXNA4, CNOT4, GPR22, GIMAP7, CRYGN, TAS2R39, CDHR3, POT1, LMOD2, KIAA1549, SYPL1, AKR1B1, PTN, GCC1, FLNC, CPA5, OR6B1, TAS2R60, LRRC4, IFRD1, OR2A14, PRKAG2, C7orf33, KEL, CDK5, METTL2B, COG5, TMUB1, TNPO3, IFT56, RNF32, FSCN3, TBXAS1, CLCN1, IRF5, NRF1, TAS2R16, ST7, TMEM139, FAM180A, KCNH2, TMEM176A, GIMAP8, OR2A25, GPR85, VIPR2, STMP1, MNX1, GIMAP6, ACTR3B, EPHA1, GALNT11, RBM33, MDFIC, ARHGEF5, DENND2A, ESYT2, BPGM, SLC35B4, SLC13A4, CALU, CBLL1, OR9A2, NAMPT, AKR1D1, NRCAM, NUB1, OR2A2, ACTR3C, CPA4, ZNF467, PIP, AGK, AKR1B10, TAS2R41, NOM1, SRPK2, PAXIP1, KCND2, ATXN7L1, HILPDA, AHCYL2, GSTK1, GIMAP5, SAMTOR, KCP, TRPV6, PAX4, DOCK4, TSPAN33, OR2A5, GBX1, LAMB1, CLEC5A, WASL, CHPF2, ZNF212, LRGUK, THAP5, PNPLA8, TES, GIMAP4, RHEB, KLRG2, STRIP2, ZNF775, CPA2, OR2F1, SLC26A3, ABCF2, CLEC2L, OR2F2, ZNF777, GIMAP1-GIMAP5, OR6V1, MKLN1, TMEM168, CTAGE4, SVOPL, AGBL3, ANKRD7, ZNF800, GARIN1B, ASB10, PRSS37, MEST, PRSS58, TCAF2, SSBP1, LEP, HIPK2, TSGA13, AASS, BCAP29, XRCC2, NOBOX, WNT16, RNF148, PODXL, LMBR1, CCDC136, NAA38, PUS7, PRRT4, PPP1R3A, ZNF282, DLD, OR2A42, CPED1, CFTR, MRPS33, SLC13A1, SMARCD3, TMEM176B, SLC4A2, ZNF277, TAS2R4, PRSS2, DNAJB9, GIMAP2, DUS4L, SSMEM1, ZC3HAV1, ATP6V0E2, PRSS1, KRABD3, DNAJB6, ZNF786, FOXP2, TSPAN12, EFCAB10, SLC37A3, FEZF1, IQUB, CAV2, HYAL4, DYNC2I1, OR2A7, PTPRZ1, OR9A4, TPK1, CHRM2, SLC26A4, PDIA4, CAV1, SOFU1, CTAGE15, ZC3HAV1L, CUL1, ATG9B, AGAP3, STRA8, ADCK2, LRRN3, GIMAP1, GPR37, TRPV5, LSMEM1, CCDC71L, EN2, TFEC, NDUFA5, HBP1, WDR86, LRRC61, UBN2, CTAGE6, NOS3, ATP6V1F, TMEM213, ASIC3, GALNTL5, CPA1, ASB15, PIK3CG, CAPZA2, CALD1, DENND11, CNPY1, ZNF425, PARP12, TAS2R3, WNT2, TMEM140, KLHDC10, AKR1B15, ZNF398, TMEM209, CHCHD3, GARIN1A, SMO, HTR5A, ASZ1
Column: NIHMS517488-supplement-5.xlsx-del_genes_annotated_LUAD_txt-7q31_1
Caption: to 95 in endometrial cancer; 42% were amplification peaks and 58% were deletion peaks; **Supplementary Table 3**

Genes (56): RAB27B, ATP5F1A, ALPK2, SLC14A2, RPL17, LIPG, ST8SIA3, FECH, PSTPIP2, MRO, ONECUT2, ARK2C, ACAA2, ELAC1, HDHD2, EPG5, IER3IP1, MBD2, C18orf32, ELOA2, PIAS2, SLC14A1, TCF4, MAPK4, WDR7, PIK3C3, SIGLEC15, CFAP53, ATP8B1, NEDD4L, ME2, SMAD7, KATNAL2, MEX3C, ZBTB7C, MBD1, CCDC68, C18orf54, ST8SIA5, NARS1, POLI, LOXHD1, MALT1, DYNAP, SKA1, HAUS1, TXNL1, RIT2, BOD1L2, STARD6, SETBP1, CTIF, DYM, ARK2N, SYT4, MYO5B
Column: NIHMS517488-supplement-5.xlsx-del_genes_annotated_LUAD_txt-18q21_1
Caption: to 95 in endometrial cancer; 42% were amplification peaks and 58% were deletion peaks; **Supplementary Table 3**

Genes (525): CD14, YIPF5, SERINC5, ZSWIM6, ENC1, FAM13B, BHMT, PCDHB16, TCERG1, PCDHA5, MZB1, WNT8A, KCTD16, DIAPH1, PHAX, ARAP3, HARS2, SREK1, NR3C1, RBM27, CATSPER3, GABRB2, TCOF1, CAMLG, CCDC69, FNDC9, PCDHGB7, LARS1, SREK1IP1, MEF2C, ARSI, PCDHGB3, GNPDA1, KIF20A, SPARC, SKP1, ZNF608, CXCL14, PCDHGA3, GRPEL2, PCBD2, SPINK6, SSBP2, IGIP, C5orf52, RAD50, ARHGAP26, POU4F3, MAP1B, HMGCR, ELOVL7, GIN1, PCDHGA6, PCDHB2, AFAP1L1, PCDHGA9, ATG12, HTR1A, GABRG2, SPATA24, ARB2A, ADAMTS6, FCHO2, CDC23, GLRA1, MCC, ZBED3, SLC25A2, RELL2, SLCO6A1, RNF180, CDC25C, CXXC5, F2RL2, ERCC8, RHOBTB3, IK, OTP, PAM, NR2F1, MAST4, JMY, LYRM7, FAM174A, TTC1, HSPA9, PCDHA6, PCDHA1, LSM11, SIL1, CD74, CD180, PCYOX1L, SLC36A1, CDC42SE2, MRPL22, PCDHA12, TIMD4, PCDHGB6, RNF145, XTBD1, SH3TC2, DND1, POLK, JAKMIP2, GFRA3, UBE2D2, SERF1A, CKMT2, PCDHA11, CCDC112, FSTL4, KIF2A, CAMK2A, ALDH7A1, ARSB, HNRNPA0, IRGM, GABRA1, CCDC125, RAPGEF6, SEC24A, SPINK1, HAPLN1, SLCO4C1, FAM170A, ADRB2, LECT2, PRELID2, PDLIM4, PCDHB4, CETN3, TAF9, GM2A, CERT1, MYOZ3, NDUFA2, EFNA5, AGGF1, GDF9, SNX24, PCDHGA1, LMNB1, CSNK1G3, PPP1R2B, NDST1, PCDHB13, TIGD6, CTNNA1, NUDT12, TMEM171, SPZ1, EPB41L4A, SGCD, FGF1, OCLN, SLC22A4, HTR4, PWWP2A, TMEM174, SV2C, PROB1, RFESD, SLC35A4, HAVCR1, NRG2, ADRA1B, SLC26A2, C1QTNF2, CMYA5, SPINK13, VDAC1, ERBIN, DMGDH, HOMER1, ARHGEF37, CCNJL, ZCCHC10, PCDHAC2, POC5, CSF2, FAXDC2, PCDHGB1, TAF7, EBF1, REEP5, KLHL3, FER, LHFPL2, ARRDC3, SYNPO, PCDHA4, GTF2H2C_2, LNPEP, FBN2, SERF1B, NIPAL4, MEGF10, PCDHB10, SLC6A7, SCAMP1, DPYSL3, PGGT1B, PFDN1, TMCO6, SPATA9, STARD4, PCDHGC5, ZCCHC9, ZFYVE16, TRPC7, PCDHB3, ACSL6, PPP2CA, SCGB3A2, SMIM15, TIFAB, TSLP, PCDHB6, SHROOM1, MCTP1, ADAMTS19, LEAP2, TRIM36, PJA2, PCDHA2, STK32A, RGS7BP, F2R, ERAP2, CDO1, SRA1, MARVELD2, FOXD1, EIF4EBP3, PCDHA10, PCDHB14, DDX46, DIMT1, PCDHGA2, EDIL3, TXNDC15, PCDHB1, TBCA, IQGAP2, PCDHB8, MYOT, NMUR2, ST8SIA4, CCNG1, UTP15, CAMK4, STING1, PDE8B, PCDHA13, CENPK, DHFR, CCNB1, SLC27A6, PCDHGA7, CDX1, SNCAIP, KGD4, GTF2H2C, SHISAL2B, WWC1, CCNI2, CCNH, GALNT10, TCF7, SMIM3, ARHGEF28, PSD2, POU5F2, UQCRQ, RPS23, HMHB1, TGFBI, PCDHAC1, FNIP1, CTXN3, CRHBP, HAVCR2, PRR16, RASGRF2, RBM22, LIX1, C5orf24, FAM53C, TMED7, MCCC2, TNIP1, PCDHGA11, SAP30L, PDE6A, ELL2, PCDHA3, SPMIP10, HSPA4, PPWD1, ABLIM3, CWC27, PCDHA7, PCDHGC3, WDR41, GRIA1, FAM81B, TMEM167A, DCANP1, PCDHGB4, GRAMD2B, SGTB, BDP1, NEUROG1, RPS14, SLC23A1, NAIP, WDR55, PPARGC1B, IL12B, GARIN3, SLC4A9, DTWD2, FAM114A2, ZBED8, UBLCP1, THBS4, APBB3, FABP6, SLC30A5, PKD2L2, G3BP1, SLC12A2, PCDHGB5, CARTPT, SAR1B, TICAM2, HINT1, TNFAIP8, SLC22A5, PCDH12, AFF4, SRP19, ZNF474, PRRC1, MACROH2A1, PPP2R2B, ZNF366, PCDHB12, PPIP5K2, BHMT2, MFAP3, PCDHB7, GEMIN5, CNOT8, ANKRD34B, PCDH1, RIOK2, SLC36A2, CDK7, ARSK, NME5, GCNT4, LVRN, PCSK1, SPINK7, SNX2, PAIP2, FEM1C, ANKRA2, AP3S1, ADAM19, HEXB, PCDHGB2, SPRY4, SKIC3, KCNN2, MSH3, PPIC, THG1L, ANXA6, PLAC8L1, SLF1, FBXO38, DCTN4, SMN1, SPOCK1, SLC25A46, NDFIP1, PCDHB15, MED7, SH3RF2, CEP120, YTHDC2, PITX1, ANKHD1-EIF4EBP3, ANKRD31, UBE2B, IPO11, LARP1, GPX3, HMGXB3, SPINK14, MACIR, KIAA0825, NREP, ATP10B, PDGFRB, PCDHGA10, HBEGF, S100Z, KIF3A, MRPS27, HARS1, SOX30, DEPDC1B, RNF14, FAM169A, PCDHB11, TNPO1, ETF1, TMEM161B, IL9, SEMA6A, PCDHGA4, C5orf15, GPR151, GLRX, ACOT12, POLR3G, FCHSD1, TRAPPC13, C5orf46, VCAN, CYFIP2, CAST, GABRA6, HMMR, REEP2, NUDCD2, SPINK5, IL13, GTF2H2, CSNK1A1, TENT2, PTCD2, GFM2, CDKL3, CYSTM1, MBLAC2, CHSY3, MAN2A1, LOX, DCP2, LRRC70, FAM151B, BTF3, EGR1, SMAD5, PCDHGA8, ZMAT2, PURA, ATG10, PCDHGA12, PCDHB9, CSF1R, COX7C, SRFBP1, COMMD10, PCDHA9, HAND1, TRIM23, NDUFAF2, TSSK1B, MAT2B, IRF1, PCDHGC4, CENPH, IL3, ITK, NSA2, PCDHGA5, MTX3, XRCC4, LRRTM2, WDR36, GRXCR2, IL4, SLU7, IL5, RGMB, ADGRV1, ISOC1, TMEM232, CLINT1, ATOX1, FTMT, KIF4B, RAD17, P4HA2, C5orf63, SLC25A48, TMED7-TICAM2, PCDHA8, LYSMD3, NLN, MATR3, ECSCR, DMXL1, FAT2, F2RL1, DELE1, GPR150, IL17B, AP3B1, SLC36A3, SPINK9, ERAP1, DNAJC18, ANKHD1, PTTG1, HSD17B4, FBXL17, PCDHB5, SOWAHA
Column: NIHMS517488-supplement-5.xlsx-del_genes_annotated_LUAD_txt-5q22_1
Caption: to 95 in endometrial cancer; 42% were amplification peaks and 58% were deletion peaks; **Supplementary Table 3**

Genes (78): SERPINB10, ZNF236, SERPINB3, SERPINB5, CYB5A, PMAIP1, CDH7, PHLPP1, CCDC102B, PARD6G, VPS4B, TXNL4A, ALPK2, CPLX4, GRP, TSHZ1, MALT1, CBLN2, SLC66A2, GALR1, MC4R, RAX, TNFRSF11A, RELCH, SERPINB11, NETO1, CTDP1, ST8SIA3, SERPINB4, CNDP2, SALL3, TXNL1, RBFA, SERPINB7, HSBP1L1, TIMM21, CDH20, SERPINB8, C18orf63, PIGN, HMSD, LMAN1, DSEL, FECH, MBP, ATP9B, SERPINB13, NFATC1, CCBE1, KDSR, SERPINB12, BCL2, ZNF532, TMX3, ADNP2, ZCCHC2, BOD1L2, NARS1, CNDP1, WDR7, NEDD4L, DOK6, DIPK1C, SERPINB2, RNF152, PTGR3, ONECUT2, ATP8B1, KCNG2, CD226, SOCS6, ZNF407, FBXO15, ZNF516, RTTN, SEC11C, SMIM21, CDH19
Column: NIHMS517488-supplement-5.xlsx-del_genes_annotated_LUAD_txt-18q22_2
Caption: to 95 in endometrial cancer; 42% were amplification peaks and 58% were deletion peaks; **Supplementary Table 3**

Genes (807): PCDHA4, PDZD2, C1QTNF3, PCDHB13, CCNO, RUFY1, DIMT1, FER, IL6ST, NUDCD2, GRK6, PCDH1, CDH18, SPATA9, ZNF622, ATG10, MAT2B, SLC23A1, TICAM2, LARP1, RFESD, CAPSL, FOXI1, LMNB1, TTC33, SDHA, CENPK, HAPLN1, STK32A, MED7, DAB2, HRH2, BHMT2, ICE1, LIX1, CCNI2, MFAP3, PPWD1, STC2, WDR55, CXXC5, ANXA2R, FAM193B, YTHDC2, CCT5, ZNF354B, ARB2A, TAF7, PCDHA1, MACIR, JMY, AFAP1L1, ZBED8, CAMLG, CETN3, CLINT1, MCC, CCDC127, SPINK6, RHOBTB3, SPZ1, NIPBL, FBN2, SPINK9, NNT, PCBD2, PHYKPL, SV2C, RNF130, PCDHB8, SLC6A3, MEF2C, ZNF474, HSPA9, SLC26A2, BTNL3, LECT2, PCDHGA8, MAP1B, C9, BTNL8, PCDHB15, GRIA1, SH3PXD2B, KCTD16, ECSCR, WDR41, PDCD6, ANKHD1, SPINK5, YIPF5, SLF1, GRXCR2, CAST, ACSL6, SLC22A4, PRKAA1, GPX3, MTREX, PSD2, CTNNA1, NIM1K, IQGAP2, CDC25C, FLT4, BNIP1, PCDHGA5, GAPT, EDIL3, PCDHB11, C7, FAM81B, PCDHAC2, TRIM36, CSNK1G3, AP3S1, TCOF1, ANKRD33B, TTC1, PCDHGA1, SRP19, ADAMTS2, MAN2A1, STING1, RETREG1, MYO10, SKP1, DDX4, NDUFS6, TAF9, GDNF, NREP, PCYOX1L, SLC9A3, DHX29, IL17B, SLC25A2, ZNF879, PCDHB3, NRG2, TMED7, SMIM15, FAM169A, HSPA4, PCDHGA2, BTNL9, SLC6A7, PPIP5K2, CCNJL, SLC12A2, MTMR12, CMBL, RANBP17, SMN1, WWC1, KCNN2, ANKH, GHR, PCDHB9, ACOT12, CCL28, PCSK1, POC5, ALDH7A1, CTXN3, PCDHB2, CDH9, TNIP1, TMEM267, GNPDA1, PLCXD3, NEUROG1, GABRB2, EXOC3, FABP6, HAVCR1, CCNH, TMEM167A, JAKMIP2, SETD9, CYSTM1, PCDHA11, ADAM19, PCDHGB4, UTP15, OR4F29, FAF2, FGF1, TRIM41, PRELID2, HMGXB3, AP3B1, SFXN1, NDUFA2, DCP2, ARHGAP26, SAP30L, RAB3C, ANKRD34B, PCDHGA4, SLC25A46, ANKRD55, HINT1, IRX2, PURA, HAVCR2, THG1L, ADRB2, ZFP2, MROH2B, ANXA6, TMEM174, CLK4, ARRDC3, XRCC4, NSUN2, MAPK9, MGAT4B, CCNB1, TTC23L, DMGDH, KIAA1191, HTR1A, PCDHA5, C5orf34, F12, UBE2QL1, CMYA5, TNPO1, GABRP, GFPT2, PCDHGC4, SIMC1, NSG2, FBXL17, KIF4B, BHMT, LEAP2, RAI14, SLC36A1, PKD2L2, SLC4A9, RPL26L1, UGT3A2, ERBIN, HOMER1, SPMIP10, ERAP2, LRRTM2, SCGB3A2, SLC25A48, HCN1, ERCC8, PCDHA10, SUB1, FEM1C, C5orf22, NDUFAF2, ZDHHC11, FCHO2, ATG12, ADAMTS19, PJA2, PLAC8L1, GRPEL2, TRPC7, FBXO38, ZNF354A, RPS14, PCDHGB7, CDH10, SOX30, LHFPL2, REEP5, SRD5A1, IL13, ARL10, SYNPO, TIMD4, MAML1, FGF18, MED10, XTBD1, SPINK7, MXD3, IRGM, PCDHB16, PRRC1, PCDHGA9, NEURL1B, ISL1, MRPL36, FBXW11, MAST4, FAXDC2, PGGT1B, SRFBP1, PCDHA6, PRLR, GTF2H2C_2, PCDHA9, FBXO4, B4GALT7, IRX4, ARSI, RPS23, SHISAL2B, PWWP2A, SHROOM1, GEMIN5, HMGCS1, DOCK2, PAIP2, SLC6A18, PPP2CA, RAPGEF6, ITK, CANX, TCF7, RELL2, RNF145, COMMD10, ITGA1, TCERG1, RICTOR, SLC30A5, LRRC70, EMB, ADGRV1, DNAH5, TNFAIP8, GZMA, F2RL2, MRPS30, ANKRA2, UIMC1, IL4, PAM, RAD50, RARS1, CSNK1A1, FAM114A2, PLK2, BRIX1, GLRA1, TMEM161B, ACTBL2, FAM13B, NIPAL4, PCDHGA6, RNF180, TMED9, PDE6A, MATR3, SLU7, ZCCHC10, ZNF454, HNRNPAB, UQCRQ, DMXL1, ARL15, ARHGEF37, CSF2, CLPTM1L, PANK3, DND1, TRIP13, GZMK, MOCS2, COX7C, ESM1, GRAMD2B, CDO1, HK3, DAP, NKX2-5, PPP2R2B, TMEM232, MZB1, IRF1, SLC45A2, NADK2, WDR70, IL9, WNT8A, G3BP1, PCDHA12, CCNG1, SMIM3, DEPDC1B, OCLN, FST, UGT3A1, TSPAN17, DOK3, SPDL1, BTF3, DDX46, NR2F1, GABRA1, PARP8, RGS7BP, CRHBP, CPEB4, ARSK, CDC42SE2, ZFYVE16, CNOT8, TMCO6, FNDC9, NDUFS4, SRA1, CPLX2, PCDHGB6, PHAX, NR3C1, BOD1, TMEM171, FTMT, SH3RF2, SEC24A, GALNT10, HIGD2A, UNC5A, CARD6, TARS1, TBCA, PAIP1, P4HA2, IRX1, FBLL1, BASP1, HMHB1, GPR151, NDST1, PROP1, SERF1A, CDKL3, LPCAT1, PRR7, CDX1, DNAJC21, HNRNPA0, AGGF1, ELOVL7, RAD17, SELENOP, SLC36A3, POU4F3, TRAPPC13, CSF1R, ZBED3, CKMT2, DCANP1, FAM170A, AFF4, C5orf58, NHP2, SLIT3, RAB24, C5orf47, NUDT12, CD74, TIFAB, PRELID1, CREBRF, PCDHB4, KIF3A, LSM11, SERINC5, IL5, SLC22A5, IGIP, CATSPER3, HSD17B4, CDK7, DBN1, CEP72, LCP2, CXCL14, TRIO, HNRNPH1, OR2Y1, GMCL2, HARS2, PCDHB14, EFCAB9, NME5, KIF20A, PCDHAC1, EBF1, UBLCP1, ARHGEF28, FNIP1, CCDC125, INSYN2B, SLC6A19, PFDN1, IL12B, PCDHB7, EPB41L4A, RANBP3L, RASGRF2, ZNF608, LVRN, SPATA24, DUSP1, OTULIN, CD180, TIGD6, GABRA6, EFNA5, PPIC, SLC12A7, ATOX1, CDC23, SGCD, LNPEP, SSBP2, IL31RA, POU5F2, GTF2H2, ARSB, PCDHB1, CLTB, S100Z, PCDHGB2, SCAMP1, PCDHGA12, FYB1, LIFR, SEMA5A, NLN, SH3TC2, SKIC3, EGR1, MCIDAS, MSH3, CCDC69, OR2V2, DHFR, GOLPH3, GPR150, TSSK1B, PLPP1, STARD4, MRPS27, TENT4A, RBM27, MTRR, ADAMTS6, FAM151B, CERT1, ATP10B, PLEKHG4B, ERGIC1, F2RL1, CENPH, C5orf63, ZNF366, MEGF10, LRRC14B, RAD1, KCNMB1, CDHR2, GFM2, CYFIP2, C5orf52, DELE1, HBEGF, MARVELD2, SPARC, SLCO4C1, NKD2, FAT2, GTF2H2C, RNF44, SLC1A3, SIL1, FAM53C, WDR36, LTC4S, RNF14, SNCB, LMAN2, MYOT, PCDHGB5, PCDHGA7, SREK1, PDLIM4, MCCC2, FAM153A, PCDHGC3, VDAC1, SNX18, HAND1, ZSWIM6, SGTB, TSLP, CARTPT, SLC38A9, GIN1, SMAD5, EIF4E1B, ADAMTS12, SLC35A4, ZFP62, TAS2R1, SAR1B, CFAP90, CNOT6, KGD4, KIAA0825, FGF10, GPBP1, HEXB, SPOCK1, CAMK2A, GPRIN1, MBLAC2, MTX3, SERF1B, GM2A, DCTN4, RXFP3, SLC36A2, PPP1R2B, TLX3, PDE8B, CWC27, TRIM23, PCDHB5, UBE2D2, NOP16, ATP6V0E1, LMBRD2, SLCO6A1, PTTG1, ADCY2, GDF9, SPINK1, FOXD1, RMND5B, GCNT4, SPEF2, OSMR, NMUR2, ZMAT2, PCDHA8, C6, GARIN3, PDLIM7, ARAP3, DNAJC18, PFN3, ZCCHC9, RBM22, ISOC1, HMMR, CEP120, ZNF346, GABRG2, CHSY3, PELO, NSA2, PROB1, PPARGC1B, AHRR, POLK, ITGA2, IPO11, PTCD2, PCDHGB1, THOC3, LYSMD3, NPR3, AGXT2, STK10, SNX2, ETF1, MACROH2A1, HSPB3, OXCT1, HMGCR, MRNIP, PCDH12, FBXL7, SNCAIP, TRIM52, MIER3, HARS1, CDC20B, RGS14, SOWAHA, MRPL22, CD14, MGAT1, IK, PITX1, OTP, DDX41, OR4F3, MCTP1, ATPSCKMT, TBC1D9B, AMACR, NDFIP1, FAM174A, RPL37, SREK1IP1, HTR4, PCDHGA11, PCDHB12, DIAPH1, ERAP1, GLRX, CCDC112, TMED7-TICAM2, CCDC152, ADAMTS16, ZNF354C, PDGFRB, PTGER4, ZBTB35, CAMK4, C5orf24, ANKRD31, PCDHGA10, CDH6, MYOZ3, KIF2A, FCHSD1, DRD1, OTULINL, RGMB, SQSTM1, RIMOC1, F2R, SPINK14, FGFR4, C1QTNF2, LYRM7, KLHL3, ZFR, GFRA3, RIOK2, LOX, SCGB3A1, IL7R, C5orf46, PCDHA7, EIF4EBP3, DPYSL3, RASGEF1C, TENT2, REEP2, SNX24, RACK1, PCDHB10, IL3, ADRA1B, POLR3G, ABLIM3, PCDHGB3, APBB3, FASTKD3, SLC34A1, PCDHA3, PCDHGC5, UBE2B, BDP1, DTWD2, SPINK13, FSTL4, N4BP3, LARS1, COL23A1, PCDHA13, GPX8, TXNDC15, ENC1, PCDHGA3, PCDHA2, CBY3, TGFBI, NAIP, DROSHA, VCAN, THBS4, KCNIP1, EGFLAM, C5orf15, TPPP, CPLANE1, ROPN1L, ANKHD1-EIF4EBP3, SLC27A6, ELL2, MSX2, SEMA6A, ST8SIA4, PCDHB6, GRM6, UBTD2, SPRY4, NUP155, PRR16
Column: NIHMS517488-supplement-5.xlsx-del_genes_annotated_LUAD_txt-5q34
Caption: to 95 in endometrial cancer; 42% were amplification peaks and 58% were deletion peaks; **Supplementary Table 3**

Genes (13): RPLP2, PIDD1, AP2A2, POLR2L, PNPLA2, MUC2, CD151, CEND1, CHID1, MUC6, SLC25A22, CRACR2B, TSPAN4
Column: NIHMS517488-supplement-5.xlsx-del_genes_annotated_LUSC_txt-11p15_5
Caption: to 95 in endometrial cancer; 42% were amplification peaks and 58% were deletion peaks; **Supplementary Table 3**

Genes (80): AMPD1, CTTNBP2NL, PTPN22, TAFA3, SLC16A1, SLC6A17, PPM1J, CHIA, DDX20, NGF, RAP1A, IGSF3, GDAP2, AHCYL1, ADORA3, TSHB, WDR3, CASQ2, SYT6, DENND2C, RSBN1, LRIG2, CD2, BCL2L15, KCNC4, CD101, WNT2B, TSPAN2, TRIM45, LAMTOR5, SPAG17, STRIP1, WDR77, CSDE1, VTCN1, TTF2, SLC22A15, MAGI3, MAB21L3, AP4B1, VANGL1, C1orf162, CD58, DENND2D, NHLH2, PHTF1, KCNA2, KCND3, CIMAP3, ST7L, TENT5C, RBM15, UBL4B, OVGP1, CHI3L2, BCAS2, PROK1, DCLRE1B, MAN1A2, KCNA10, SYCP1, PTGFRN, ALX3, SLC16A4, EPS8L3, RHOC, MOV10, CSF1, HIPK1, CD53, SIKE1, ATP5PB, ATP1A1, CAPZA1, DRAM2, OLFML3, CEPT1, LRIF1, INKA2, KCNA3
Column: NIHMS517488-supplement-5.xlsx-del_genes_annotated_LUSC_txt-1p13_2
Caption: to 95 in endometrial cancer; 42% were amplification peaks and 58% were deletion peaks; **Supplementary Table 3**

Genes (7): CIRBP, SBNO2, GPX4, FAM174C, ATP5F1D, CBARP, MIDN
Column: NIHMS517488-supplement-5.xlsx-del_genes_annotated_LUSC_txt-19p13_3
Caption: to 95 in endometrial cancer; 42% were amplification peaks and 58% were deletion peaks; **Supplementary Table 3**

Genes (19): SKA3, SAP18, TUBA3C, ZDHHC20, EEF1AKMT1, MICU2, LATS2, IFT88, MRPL57, CRYL1, TPTE2, GJA3, IL17D, ZMYM5, GJB2, XPO4, ZMYM2, PSPC1, GJB6
Column: NIHMS517488-supplement-5.xlsx-del_genes_annotated_LUSC_txt-13q12_11
Caption: to 95 in endometrial cancer; 42% were amplification peaks and 58% were deletion peaks; **Supplementary Table 3**

Genes (348): RCAN3, FAM131C, TP73, ANKRD65, PRAMEF11, RPS6KA1, WNT4, OTUD3, NECAP2, LIN28A, MRPL20, PRAMEF4, SH2D5, CEP85, HNRNPCL1, MACO1, DNAJC11, PRAMEF7, TMEM278, SDHB, SRARP, ZNF593, C1QB, MTHFR, PIGV, MASP2, FAM110D, TNFRSF1B, KLHL21, AKR7A3, TMEM240, SH3BGRL3, CASP9, KDF1, ICMT, LDLRAD2, RSRP1, CELA2B, RHD, DHRS3, PADI1, CAPZB, SRRM1, TAS1R1, PLEKHN1, SDF4, MMP23B, GALE, MTFR1L, UTS2, GPR153, TRIM63, TNFRSF14, CIROZ, EMC1, PAQR7, PADI3, LRRC38, TNFRSF18, LDLRAP1, PLA2G2F, PRAMEF10, ASAP3, SRM, ECE1, ACOT7, KIAA2013, NUDC, AJAP1, NOC2L, SLC2A7, ZBTB17, PEX10, ACAP3, TNFRSF4, RER1, EPHA8, HSPB7, CD52, E2F2, PRAMEF15, PRAMEF14, IFFO2, PRAMEF17, MAN1C1, HMGN2, B3GALT6, KCNAB2, CLCNKA, VWA5B1, ZBTB48, PLEKHM2, SAMD11, PRAMEF1, RPL22, CEP104, NBPF1, FHAD1, TRNP1, LUZP1, DDI2, CPLANE2, HES3, TTLL10, PLA2G2C, ANGPTL7, RNF186, PER3, MIB2, PRAMEF6, SELENON, LYPLA2, CCDC27, PRAMEF5, TMEM50A, C1QC, ZNF436, FBXO6, PAX7, TCEA3, ARHGEF10L, HMGCL, SKI, CELA2A, PLCH2, KLHL17, RAP1GAP, TMEM201, DFFA, CATSPER4, RUNX3, USP48, DRAXIN, PLA2G2A, UBE4B, OR4F29, GNB1, PINK1, DVL1, DDOST, MICOS10-NBL1, AGTRAP, UBXN10, CNR2, C1orf159, MXRA8, OR4F5, PRAMEF2, MICOS10, ISG15, TAS1R2, PUSL1, ESPN, STPG1, PGD, HES5, HTR6, GABRD, SLC30A2, NBL1, MTOR, VPS13D, C1QTNF12, RHCE, SYF2, TNFRSF9, PLOD1, ARHGEF19, SLC66A1, NPHP4, FBXO2, HNRNPR, NIPAL3, ATP13A2, ACTRT2, GRHL3, SRSF10, EXTL1, PRAMEF20, TMEM51, CALML6, CDK11B, RNF207, FBLIM1, KLHDC7A, HP1BP3, PNRC2, PIK3CD, SPSB1, ATAD3B, CPTP, AURKAIP1, HES4, DNAJC16, PEX14, CENPS-CORT, UBE2J2, VWA1, EIF4G3, SPEN, AKR7L, PADI4, TENT5B, UBR4, EFHD2, PRAMEF12, TNFRSF8, LRRC47, PDIK1L, SPATA21, ERRFI1, NCMAP, MIIP, C1orf174, NADK, ZNF683, KAZN, NR0B2, RCC2, NOL9, CLSTN1, RPL11, PADI6, TTC34, ALDH4A1, CDC42, PLA2G5, MFN2, CELA3A, GPN2, TMEM82, TMCO4, NPPA, PARK7, CDK11A, DFFB, NMNAT1, LZIC, FAAP20, UBIAD1, PRAMEF8, MUL1, CDA, MAD2L2, IFNLR1, ZBTB40, HTR1D, SLC35E2B, STMN1, PADI2, CORT, PRKCZ, FAM43B, CCNL2, CLCN6, GPR157, IL22RA1, SLC9A1, AGRN, PDPN, CASZ1, EXOSC10, PITHD1, ALPL, EPHA2, IGSF21, WRAP73, CRYBG2, TNFRSF25, HES2, CNKSR1, NPPB, AGMAT, SZRD1, TMEM52, WDTC1, AADACL4, PRAMEF19, SLC45A1, DISP3, PRAMEF9, ID3, ATAD3A, RBP7, THAP3, CFAP107, CAMK2N1, CROCC, PRAMEF13, TAS1R3, AUNIP, KIF17, CLIC4, ENO1, CA6, SLC25A34, ELOA, RNF223, CELA3B, GPATCH3, ZDHHC18, UBXN11, MMEL1, TPRG1L, NBPF3, C1QA, PRAMEF22, FBXO44, PLA2G2E, HSPG2, ARHGEF16, AKR7A2, FUCA1, PERM1, RERE, MORN1, PLA2G2D, OR4F3, FBXO42, TARDBP, MYOM3, KIF1B, SLC2A5, FNDC10, UQCRHL, AADACL3, SFN, SLC25A33, SCNN1D, DHDDS, INTS11, CTRC, PANK4, EPHB2, VAMP3, PLEKHG5, CLCNKB, H6PD, ACTL8, MRTO4, MEGF6, CFAP74, SSU72, ATAD3C, PRXL2B, CTNNBIP1, PAFAH2, MFAP2
Column: NIHMS517488-supplement-5.xlsx-del_genes_annotated_LUSC_txt-1p36_12
Caption: to 95 in endometrial cancer; 42% were amplification peaks and 58% were deletion peaks; **Supplementary Table 3**

Genes (8): FN3KRP, FOXK2, QTGAL, WDR45B, RAB40B, FN3K, TBCD, METRNL
Column: NIHMS517488-supplement-5.xlsx-del_genes_annotated_LUSC_txt-17q25_3
Caption: to 95 in endometrial cancer; 42% were amplification peaks and 58% were deletion peaks; **Supplementary Table 3**

Genes (25): ZNF773, ZNF587B, ZIK1, ZNF776, ZNF586, ZNF154, ZNF814, ZNF418, ZNF256, ZNF550, ZNF772, ZNF552, ZNF134, ZNF671, ZNF587, ZNF419, ZNF606, ZSCAN4, ZNF551, ZNF549, ZNF416, ZNF530, ZNF417, C19orf18, ZNF211
Column: NIHMS517488-supplement-5.xlsx-del_genes_annotated_LUSC_txt-19q13_43
Caption: to 95 in endometrial cancer; 42% were amplification peaks and 58% were deletion peaks; **Supplementary Table 3**

Genes (70): SNAP29, CCDC116, TMEM121B, P2RX6, GSC2, ZDHHC8, IL17RA, PPIL2, CDC45, PI4KA, YPEL1, HIC2, BID, BCL2L13, TBX1, PEX26, HIRA, SERPIND1, SLC25A18, RANBP1, C22orf39, DCAF5, YDJC, DGCR8, SLC7A4, ARVCF, ESS2, TMEM191B, ATP6V1E1, KLHL22, DGCR2, MRPL40, TSSK2, CLTCL1, XKR3, THAP7, UFD1, LZTR1, UBE2L3, POTEH, RTL10, TRMT2A, GP1BB, SDF2L1, MICAL3, USP18, TUBA8, MED15, GAB4, OR11H1, RIMBP3C, SCARF2, TXNRD2, DGCR6L, ADA2, DGCR6, SLC25A1, PRODH, CCT8L2, RIMBP3B, ZNF74, AIFM3, RIMBP3, TMEM191C, COMT, GNB1L, RTN4R, HDHD5, CLDN5, TANGO2
Column: NIHMS517488-supplement-5.xlsx-del_genes_annotated_LUSC_txt-22q11_21
Caption: to 95 in endometrial cancer; 42% were amplification peaks and 58% were deletion peaks; **Supplementary Table 3**

Genes (26): ZNF219, OR10G2, HNRNPC, NDRG2, METTL17, SUPT16H, SLC39A2, OR10G3, ARHGEF40, RAB2B, TOX4, RPGRIP1, RNASE8, RNASE13, RNASE7, OR4E2, DAD1, OXA1L, RNASE2, TMEM253, OR5AU1, METTL3, SALL2, TPPP2, RNASE3, ABHD4
Column: NIHMS517488-supplement-5.xlsx-del_genes_annotated_LUSC_txt-14q11_2
Caption: to 95 in endometrial cancer; 42% were amplification peaks and 58% were deletion peaks; **Supplementary Table 3**

Genes (12): POU1F1, ARL13B, ZNF654, EPHA3, HTR1F, C3orf38, GBE1, CGGBP1, PROS1, CHMP2B, VGLL3, STX19
Column: NIHMS517488-supplement-5.xlsx-del_genes_annotated_LUSC_txt-3p11_1
Caption: to 95 in endometrial cancer; 42% were amplification peaks and 58% were deletion peaks; **Supplementary Table 3**

Paper: PMC3966983 (part 10 of 12)
